Paper: PMC10528432
Source: Rummagene, which extracts columns of genes from supplementary tables. Genes are given as human symbols even where the study used another organism, and not in the table's order.

Column: v319.xml-Table_1-Standard_Names
Genes (9): C5, CXCL1, CXCL12, CXCL2, CXCL3, CXCL5, CXCL6, CXCL8, PPBP
